Gene lists read by software from the paper's tables and supplementary files (Rummagene). Names were converted to human gene symbols, whatever the organism studied; row order is not kept.

Genes (468): MARK4, ARL8A, INTS1, PPP6R1, DCAF15, CPNE7, GPR108, HACL1, IGLON5, RHOJ, ECE2, MGAT5B, BSG, CLIP2, RNF208, DAGLA, FBXW5, ZNF503, LTBP3, DRC4, RIMS4, PDZD7, EFHD2, CRACR2B, ABCB9, NRSN2, TMPRSS3, CCDC137, ADISSP, CARD19, CLDND2, FSTL3, GIPC1, ANKRD24, SHISA4, CACNA1H, PPP6R2, NYAP1, TNFRSF25, TEF, NECTIN1, LAMA5, TPBG, STX1B, PRKACA, TNK2, LIAS, NOL3, ANXA11, TRABD, TRPM2, TCEA2, INSYN1, TMEM8B, RAPH1, BBLN, REEP6, MRTFA, CARMIL2, MVD, TELO2, MAMSTR, HSF1, MAP1LC3A, SPTBN2, PHLDB1, GIT1, ABHD8, TYMP, POM121, ADGRB2, MAST3, CDK16, C1orf21, GRIN1, INCENP, DENND6B, RRBP1, CD276, FN3K, MAP3K21, PDE4A, AGAP2, GET3, ARF5, ATAD3A, PNPLA7, MCM3AP, TESMIN, PCSK1N, TMEM198, C19orf47, GLI4, NAGLU, NTSR1, ZNF385A, VPS51, LRSAM1, LY6E, SFRP5, LRRC4B, PPCDC, MAP2K2, UBXN6, GMPPA, CIZ1, PEX16, MARK2, PRKCSH, RGS22, CHRNA2, SPPL2B, PHF24, ACAP3, PTPRU, SPHK2, DNAJC22, ATP2A3, CERS4, NFATC4, DNASE1, CTXN1, CRTC1, TMEM145, FADS6, STK11IP, SEMA3F, SLX9, ZNF512B, HGS, FBXL19, TMEM109, NOL6, MAPRE3, AP5Z1, SSTR1, SNRNP70, TMEM129, PCBP3, SBF1, FGFR3, PTPN3, MECR, PCDH18, SLC67A1, KLHDC3, SEPTIN5, LPO, PTMS, ANAPC2, PINK1, THOP1, B4GALT7, ABHD17A, ASTN2, ARAP1, MCOLN1, COL18A1, C3orf18, DGCR6L, IFITM10, CRLF1, AP1S1, AMER3, SPRYD3, NHLRC2, DLG5, PADI1, GRK6, POMC, BCL11B, SYNPO, MLLT1, PSMD9, CORO2A, ACVRL1, SH3BP5L, IL33, SLC25A29, RPS6KA1, CCDC69, NCLN, URM1, JOSD2, GIGYF1, U2AF2, ASPHD1, DMPK, SNPH, LRFN4, CXCL2, SHC2, CBLN1, PLA2G6, GJB1, LRCH4, GRK2, EFR3B, ACBD4, CNTN6, COL12A1, PTPRJ, ENGASE, DGKZ, ZNF414, NACC1, SLC27A4, EVI5L, VPS37D, EGFL7, SMIM45, CCDC124, ANAPC1, DDX51, TMUB1, BRSK1, CYBC1, SLC39A11, ZDHHC24, COL4A2, SLC38A7, CCDC106, ST3GAL4, AURKC, SPI1, HR, NPDC1, NFRKB, TBL3, BTBD2, LDB1, FLOT2, PIGQ, PPARA, ACD, ATG2A, KCNT1, PCNX3, EPN1, COMMD4, DPF1, CLEC11A, SLC27A5, AHNAK2, COXFA4L2, PPP5C, FKBP8, SUGP1, VSTM2L, CTU1, FAM131C, DHRS12, JAG2, ARFRP1, DAPK3, VAV2, LENG8, LIMK1, S100A10, GPATCH3, PLBD2, ZMIZ2, MINK1, KCNQ2, ZNF362, SART1, CES3, KCNC3, UBQLN4, ARHGDIA, ANGPTL4, SCAF1, PLIN1, METTL22, UBALD1, FPGS, INO80E, USP21, REEP2, CEP131, REXO1, SNCB, RAPGEFL1, NECTIN2, ZNF440, TRAF7, PLCD1, DLG4, KLC2, IPO13, DRD2, PRMT8, CIC, GSTZ1, SEZ6, CHMP6, PITPNM1, TMEM234, RASGRP2, WNT3, TPGS1, PPP1R37, SFXN3, ACTN4, CPNE5, GGT5, PEBP4, FLNA, RASD2, ABCA2, CSDC2, CPLANE2, NUMBL, WDR24, C1orf159, HID1, PGR, CAMK2N2, STARD3, GPC1, MRPL12, CDK5R2, UBE2M, CPLX1, PRKCZ, ABCB8, DIRAS1, AKT1S1, CCDC24, SPATC1L, BAK1, N4BP3, DCC, NACAD, PDIA2, ACCS, ASB13, BCAT2, MDGA1, MYO15A, SYNGR1, TOMM40, DNAH1, PRKCD, TTLL12, EYA4, ASPDH, DNAJC17, TMEM259, KLHL26, RBM3, RIIAD1, MIB2, TNS1, NECAB3, CCDC32, CLSTN3, NSMF, TESK1, PDLIM7, ERMAP, IFT56, SKIDA1, CLCN7, TMEM160, PIP5K1C, RAB11B, SRRM3, FASTK, LGR6, RAB1B, OSBPL5, ZBTB45, SLC38A12, SLC12A7, DUSP8, GPR63, AP2A1, TSPAN12, DERL3, PODXL2, QRICH2, GATD1, LRFN3, YIF1A, XAB2, SPDYE21, SOX6, ANO8, PKDCC, PRR36, COMTD1, ADAM15, CNIH2, MAPK8IP3, PES1, TMEM63C, CD58, INPP5J, CEP170B, TTYH1, LIMD2, ZNF358, ARHGEF17, PPFIA3, LMTK1, GDPD5, KCTD17, CHI3L1, CALY, NOXA1, TBKBP1, KCNIP3, RHPN2, GYS1, RNF167, RAB37, LMF1, SPTBN4, TMBIM1, ZNF219, PACS1, NOC3L, SULT2B1, SH2B1, DYRK1B, SORBS3, S100A1, CASKIN1, DDB2, SYCE1L, CNTLN, DPP7, GSG1L, RABL6, MAP3K10, PAQR6, DUSP15, CPSF4, TMEM222, SYNPR, PPP2R5B, HMG20B, SEMA6B, RPTOR, MYCBPAP, PITX3, SYCE3, TMEM134, TLE5, TPPP, B4GALT2, GNB2, ACHE, VWC2, CCDC85B, SGSH, FXYD1, RAB3A, USP20, ATN1, OSBPL11, APH1A, STK11, STOML1, ATP13A2, PLEC, PRR18
Column: Table_3.XLSX-padj_0_05_RPKMcontrol_1_FC_-1_5-X_ensemblID
Caption: genes were more highly expressed and 565 genes were expressed at a lower level (**Supplementary Table 3**)  Click here for additional data file

Genes (470): KCNQ2, NECAB3, NECTIN2, ADAM15, JAG2, PAQR6, CDK5R2, GGT5, TPBG, ACCS, REEP2, NUMBL, MAP3K21, CASKIN1, TMEM198, PCSK1N, TBL3, TMEM134, MCOLN1, DMPK, SBF1, ABCB9, UBE2M, HMG20B, NCLN, TMEM8B, GPR108, RPTOR, RNF167, CNIH2, CTXN1, IFITM10, AP5Z1, UBXN6, ANO8, CPSF4, CCDC69, CPLX1, ACHE, BSG, CORO2A, NSMF, MARK4, VSTM2L, CHMP6, DAPK3, PLA2G6, EPN1, DLG5, PTPRU, SULT2B1, LRRC4B, CES3, N4BP3, DLG4, TMEM259, SLC27A5, CXCL2, DNASE1, VWC2, FLOT2, ACBD4, GPC1, DDX51, LRFN3, TNS1, RHOJ, ANGPTL4, INTS1, BTBD2, GRK6, CCNQ, ECE2, NYAP1, IFT56, ACVRL1, ARHGEF17, MAP3K10, PGR, INCENP, PPP6R2, AKT1S1, SLX9, STK11IP, PRKCSH, APH1A, S100A10, MAMSTR, CRTC1, LTBP3, DNAJC17, KLHL26, PPFIA3, DNAJC22, CARMIL2, SHC2, PLEC, SYCE3, CACNA1H, PPARA, ATG2A, FN3K, ACAP3, MVD, AHNAK2, PLIN1, ASPDH, XAB2, MAPRE3, PIP5K1C, GRIN1, LMTK1, FBXW5, SCRT1, TMEM160, ATP13A2, SPATC1L, TMBIM1, KLHDC3, JOSD2, GRK2, CYBC1, CD58, ATP2A3, STX1B, ST3GAL4, TTLL12, RIIAD1, NACC1, USP21, ARFRP1, LY6E, HID1, CCDC124, DRD2, REEP6, CCDC32, BCL11B, DRC4, PNMA6A, TPPP, PLBD2, MAP2K2, IL33, HR, DGCR6L, SLC12A7, RNF208, MAPK8IP3, SLC38A12, DERL3, ZNF414, MARK2, SYNGR1, ASB13, EGFL7, TSPAN12, IGLON5, GIT1, PITX3, NFATC4, TEF, ZDHHC24, TPGS1, PRKACA, DHRS11, RAB11B, PDLIM7, PKDCC, LAMA5, DIRAS1, RAPH1, ARAP1, TYMP, CLEC11A, SMIM45, ACTN4, ASPHD1, ARL8A, DCC, RBM3, METTL22, HACL1, RAB37, SRRM3, DENND6B, DAGLA, LRSAM1, ZNF503, DYRK1B, KCNT1, C1orf159, TBKBP1, MRTFA, SPTBN4, OSBPL5, TRPM2, CCDC24, DUSP8, FGFR3, TMEM222, PDE4A, TESMIN, B4GALT7, SKIDA1, AP2A1, LMF1, PINK1, MECR, SFXN3, TESK1, KLC2, NACAD, SPRYD3, TCEA2, CNTLN, PEBP4, PPP1R37, HGS, KCNC3, SNRNP70, FAM131C, ADISSP, PDIA2, NECTIN1, ATN1, LIAS, VAV2, PPP6R1, SH2B1, ZNF358, UBALD1, ABCA2, S100A1, NOL6, CCDC137, NTSR1, SLC67A1, PITPNM1, DPP7, CCDC106, ANXA11, NOXA1, DUSP15, TMUB1, C19orf47, ZNF440, CALY, MCM3AP, NHLRC2, GIGYF1, FPGS, SLC27A4, PPP5C, INSYN1, COL18A1, RAB3A, TELO2, SPHK2, GJB1, SOX6, CRACR2B, REXO1, GSG1L, FASTK, MGAT5B, ZBTB45, SH3BP5L, URM1, KCTD17, RCC1L, SPTBN2, TRAF7, ARF5, C3orf18, TNFRSF25, USP20, SFRP5, GPR63, ZNF362, HSF1, ABCB8, CLIP2, CDK16, BAK1, FLNA, ARHGDIA, PPCDC, INPP5J, TMPRSS3, CIC, VPS51, NOC3L, DCAF15, MRPL12, DGKZ, CSDC2, STARD3, PACS1, CPNE7, UBQLN4, STOML1, TRABD, INO80E, CLDND2, MYCBPAP, SYNPO, SLC38A7, DPF1, MINK1, TMEM234, LPO, SART1, KCNIP3, RASGRP2, LRFN4, RABL6, NFRKB, PRKCD, TLE5, ZNF385A, C1orf21, TMEM63C, SGSH, CARD19, LDB1, ZNF512B, DHRS12, RPS6KA1, PSMD9, PRMT8, RAB35, CIZ1, SPI1, FKBP8, LIMD2, SLC39A11, YIF1A, RASD2, EVI5L, COL12A1, SORBS3, POMC, WNT3, COXFA4L2, GNB2, GMPPA, TNK2, PDZD7, ERMAP, SEMA6B, PRR18, VPS37D, ATAD3A, CHI3L1, ANKRD24, RAB1B, PHLDB1, BCAT2, CNTN6, CD276, TMEM129, RIMS4, SYNPR, PTPRJ, THOP1, DNAH1, PCDH18, CLCN7, MLLT1, SNCB, PRKCZ, SYCE1L, MDGA1, SLC25A29, PNPLA7, SPPL2B, LIMK1, MIB2, PLCD1, ANAPC1, EYA4, MT-CO3, PPP2R5B, CEP170B, CCDC85B, GET3, MYO15A, ANAPC2, PCBP3, EFR3B, RRBP1, COMTD1, MAST3, ADGRB2, GPATCH3, SEMA3F, FBXL19, CERS4, U2AF2, WDR24, TMEM145, PEX16, SEZ6, PES1, GATD1, BBLN, AMER3, LRCH4, GDPD5, ENGASE, EFHD2, PTPN3, TMEM109, DDB2, PTMS, GSTZ1, NPDC1, LENG8, NRSN2, ASTN2, SUGP1, CHRNA2, FADS6, NAGLU, QRICH2, CPLANE2, PODXL2, SHISA4, STK11, CTU1, COL4A2, MAP1LC3A, GYS1, POM121, RAPGEFL1, ZMIZ2, PCNX3, RGS22, BRSK1, SSTR1, GIPC1, NOL3, FSTL3, OSBPL11, TTYH1, CBLN1, AP1S1, CLSTN3, COMMD4, FXYD1, AGAP2, GLI4, CAMK2N2, PADI1, IPO13, SCAF1, CRLF1, AURKC, PIGQ, B4GALT2, ABHD17A, CPNE5, RHPN2, SNPH, ABHD8, ACD, TOMM40, ZNF219, LGR6
Column: Table_3.XLSX-padj_0_05_RPKMcontrol_1_FC_-1_5-refseq_Name
Caption: genes were more highly expressed and 565 genes were expressed at a lower level (**Supplementary Table 3**)  Click here for additional data file

Genes (1856): CIAO3, PPP6R2, DDIT4, TMEM50B, TBCA, CD164, PDE4A, CALY, UST, ABHD17A, ABTB1, WNK2, CDC37, GSK3A, ZBTB21, MAPK9, CHMP1A, PRR36, VPS39, NHERF2, ZNF771, DNAJB1, ZBTB18, SPP1, DDX49, TENT5A, HRAS, LRSAM1, PIN1, ZNF385A, KCNJ10, KARS1, GMPPA, MRPS14, SCN2B, SMARCD3, VPS35, ARHGDIA, LYNX1, CPLX2, GAB1, ARL6IP5, GBF1, SLC38A12, RAB3A, HYCC1, PHYHIPL, MGARP, RAPGEFL1, RPL28, GFM1, RAB26, TULP4, PTMS, INO80E, NSMF, GPATCH3, PLD3, HACD3, ACYP1, PYGL, ZCCHC12, HSPH1, LRRC8D, LSAMP, FASN, PHACTR2, ETV5, TMED4, ZBTB38, S100A10, SPHK2, FXYD1, RNF130, C2orf68, TOM1L2, NACAD, NDUFB4, IFI6, DGCR6, MLLT1, ABCA3, ANKRD13C, TRAPPC14, ADISSP, MARK3, HSPB1, EID1, AHNAK2, VPS50, SPI1, PNPLA7, RPS23, ST3GAL4, MANF, DNAJB14, VPS18, NCOR1, GIGYF1, SOCS6, AP3B2, GRIA1, ZNF32, TRIB1, GFPT1, AFF4, LRFN3, SMIM45, BAG3, CTNNB1, PATJ, CTIF, TMEM175, MADD, YIF1B, RHEB, ABCB8, CHI3L1, STRN3, UQCRFS1, LAPTM4B, GALNTL6, GET3, PKDCC, USP20, AARS1, NR3C1, RPS13, KDM5C, RNF152, TLE5, TBCD, DYNC1I1, TRPM7, OSBPL8, INF2, PRP4K, DEPTOR, FUBP1, MCM3AP, SON, ZNF414, BLOC1S1, TTLL7, CRYZ, CAPN1, CAMK2N1, FBXO44, CLTB, PCSK1, RPS6KA1, SRRM1, VPS9D1, KIDINS220, ANGPTL4, GNG4, ECE2, ITCH, PTP4A1, CACYBP, PPFIA4, SIK1, NPTX2, TTYH3, BBLN, KCNJ2, DENND2A, RRP15, IRF2BPL, ABAT, MTMR10, MOCS2, ENGASE, PDXK, RAB3D, NECAB3, DLGAP3, PCNX3, JTB, ISCA1, DYNC1H1, LRP1, MINPP1, PES1, RPL27, FASTK, SERBP1, ACTN4, ELFN2, CCAR1, COQ10B, CBX6, SUPT5H, MYCBPAP, GRK2, NDEL1, ARL4C, RNF24, GCC2, NFKBIB, DUSP26, TRAF7, MED24, DNM1, CD320, LSM4, INPP1, RPL19, SLC25A22, PLAAT3, PPARA, FBXL19, CCM2, HSP90AB1, CLIC4, DUSP4, CCP110, EIF4E3, RSU1, ARL8A, VSNL1, TMEM134, SPTAN1, EIF4G2, HERC4, CARMIL2, CSRP2, RPL31, DNASE1, SPTBN2, CD99L2, NRSN2, UBC, PRKAR1A, IP6K2, KAT6B, SLC27A4, PLXNC1, ARMCX2, RRBP1, ZFC3H1, RO60, VPS13D, PNMA3, CAPNS1, RPL39, ZNF516, TCF4, ATP2A3, EIF4A2, PADI1, SORBS3, PPP2R1A, KGD4, TMEM198, SYCE1L, OS9, OTUD5, TSPAN12, TBKBP1, PRKCG, CALB1, NDUFA10, CHD3, NPRL3, MAP2K4, ATN1, KCNK1, KIAA1549L, SLC43A2, PARM1, B3GAT3, TNRC6B, PALS1, NECAP1, GRIN2A, AP5Z1, S100A1, RPS25, HACD2, CXCL2, HSF1, CPSF7, TMEM42, PPP6R1, NCS1, PHLDB1, BEX3, PTMA, RNF187, SEZ6L, CADM1, DYNLL1, YY1, TRIAP1, NCDN, NECTIN2, RSPO4, SLC25A11, HNRNPC, ANAPC13, GAS6, EDIL3, TIMM22, ATRX, AZIN1, TNK2, CRNKL1, TENM1, ADARB1, ADRM1, NABP2, ERMN, IL33, THOC2, TNPO2, SH3BGRL, PGR, SNAPC2, DGCR6L, STC1, DNAJC22, VIM, CLTC, FAM229B, HSPA4L, EHBP1, SNCG, RNF167, LGALS1, MCOLN1, PNMA1, ADD2, LMBRD1, OSBPL11, NUDT4, JMJD6, SAT1, KTN1, TECPR1, SMIM26, GABRG1, SPPL2B, SPDYE21, TRIQK, TRMT112, SMAD1, LRRC42, TRAPPC8, USB1, SREK1, OGDH, YWHAB, ZMIZ2, MAMSTR, SSB, NAP1L3, GAS2, DMAC2L, HSBP1, SBF1, SARAF, CLDND2, GPX3, UBXN8, TOM1, NFE2L1, ATP6V0E2, BCAT2, VWC2, ATOSB, ARFGAP1, NIPA1, NCOA7, N4BP3, XBP1, HTR2A, PJA1, AP2A2, NTSR1, UBE2M, NOS1AP, RTN4, ANLN, RASD2, POMC, RTF1, UBXN6, LDB1, PPP1R9A, TMEM141, SNX3, ARF5, ENC1, RAB1B, GPR3, KLHL2, CNDP1, MAPRE3, IDI1, KMT2D, NSG1, LAPTM4A, FAM219A, IGSF8, NACA, SEMA6B, DDB2, SLC38A2, BAK1, PLS3, CBR1, RPS26, SLC9A1, SGSH, TIPARP, EPS8L2, PAPOLA, BCAS2, PLBD2, IQSEC2, KIF1A, FOXP2, COX5A, MKRN1, PWWP2B, GGT5, PLEKHA5, DUSP8, ACVRL1, SRP14, STARD4, ATG5, GATM, DPM2, TNFRSF25, TPD52, ACADVL, ELAVL4, PALLD, DRD2, APOD, MAST2, APBA1, MRPS33, MARCHF2, RNF168, CIC, HDAC1, CEP41, HAPSTR1, AKAP10, MSR1, SMARCB1, PKN1, ALDH2, GRN, CNIH1, KCMF1, B4GALT2, CTSS, CTSF, KIF21B, GPC1, TPMT, ST3GAL3, ZFAND5, RAB5B, RRAGB, FOXN2, DHRS12, ZZEF1, BEX4, LYRM9, HGSNAT, SLC38A1, MTO1, CLCN7, DENND11, EVL, RPL26, PLEC, ZBTB45, FCGR2A, DKK3, ANXA5, NKAIN2, COL18A1, MAP2K1, ATF4, TAAR5, BUD23, TOMM40, RAP1GDS1, MVD, ABCB9, RAD50, B4GALT7, BTBD2, CCT4, MAST3, HECTD4, FADS6, ADCYAP1R1, FGFR1, MRPL23, SLC67A1, PIR, AP1S1, HNRNPA3, DNAJB6, REXO1, PRKCZ, MFSD6, LONRF2, TM2D3, LRRC73, GRAMD1A, STRIP1, ZMYND8, PALM, ABHD3, ATP1A3, FBXW5, GID8, ACP2, DNAJA1, CEBPG, WNT3, SPOCK2, ATP5MC3, FLOT2, SEC61B, GPNMB, MYOM1, DGKZ, CACNA1H, MRPL28, NAP1L2, CA8, CAMTA2, HSPBP1, ACAP2, UROS, CSRNP3, PCP4, SUGP1, GHITM, NPC2, CSPG5, SLC35F6, HSPA6, HNRNPH1, MAP3K21, HIBCH, SYNPR, PSMC3, ZFHX3, STOML1, GOPC, TMEM258, PHF5A, TIMP2, LY6H, RASGEF1B, FAM131C, SMC2, MRPL41, GNB2, SLC25A29, APC2, VPS28, CBS, PABPC3, PUS3, SLC27A5, CDK5R2, CLVS2, FN3K, RBPJ, LGI3, MIA3, ACAP3, CLVS1, GRIN1, NRIP3, CACNA2D2, UBXN11, LDHB, DNTTIP2, PDIA2, POM121, DYNLT3, VAMP3, SCOC, RPA3, RRP1, NDUFV1, ARL2, KLRG1, GPR108, HSD17B4, ATP9A, ASB6, ZNF358, HACL1, PITPNM1, DUSP7, CDK2AP2, PNPLA8, CCDC85B, SELENOW, TMEM259, CNTN6, POLL, DAPL1, ANXA11, GTF3C6, TRIM2, ASCC1, ZNF512B, IL6ST, PGK1, ERVK3-1, RABAC1, ITM2B, RPL15, ST13, ZNF503, LIAS, PRKCD, IFT56, YWHAQ, TSPAN19, PURB, DOCK11, FANK1, ANKRD24, G3BP1, SLC35F5, MACO1, DNAH1, SFT2D1, TCEAL1, NCLN, DPM1, PINK1, NUMBL, TH, RANGAP1, CSK, FBXO28, TSPYL4, VAV2, GPI, PSMD9, MLST8, CEND1, PLEKHJ1, PNN, GOLPH3L, ZSCAN9, GPR63, FAM168A, CEBPZ, NFATC2IP, ANKMY2, ACSL1, CARD19, GNAI1, ZFTRAF1, GUCY1B1, SYBU, FBXO34, PRDX1, CADM3, HYOU1, DBNDD1, GABRG2, COX14, COBLL1, PTPN3, SERPINE2, RPL18A, ACTR1A, ANKRD12, POGLUT1, ABHD12, TMEM151A, FBXO2, LSS, MID1, SEPTIN7, BCL11B, CCDC106, EFR3B, PDCD2, BEND6, TAOK2, COX7B, PPP1CA, TMEM59, NOL6, CYTH1, RPL13A, VBP1, AKT1S1, SPTBN4, SCG5, HDGFL2, MAP7D1, NHLH2, NOL3, GSTZ1, EVI5L, DIRAS1, ZC3H11A, SH3GL1, DYRK1B, RIIAD1, SPART, NECAB1, PDE8B, MAPK8IP1, NAP1L4, PGAP1, USF2, ADAM15, SLC2A6, BRSK2, SPTB, CREBL2, PLCD1, PFN2, PLOD2, TSGA10, ZEB1, SIL1, NPLOC4, MAP2K2, CREBRF, DENR, RPL4, CD276, SHC2, ZNF219, ARFGAP2, ZFP36L2, BBX, BHLHE41, GTF2F1, NTN4, U2AF2, CTU1, HINT1, PPP1R37, REV3L, SPTLC2, MTCH1, CHD5, COL12A1, AR, SPATC1L, PLEKHA2, DEK, PTGES3, JPT2, CACNA1G, NELFB, FNDC10, LTBP3, PDLIM7, INSR, KDM3B, DPYSL2, SORL1, RGS19, DAPK3, ABHD8, RGS16, RANBP3, KCNIP4, DCAF15, SEZ6L2, IGLON5, CA11, CANX, RUNDC3A, USP47, PRMT1, YIPF2, CHGB, NSL1, CCSAP, TMEM8B, EIF3H, HTR5A, STXBP3, MINK1, USP5, MFAP3L, SIX4, PPFIA3, RASA2, SRM, ZNF568, XAB2, NKIRAS1, MRPL18, SIN3B, CREG1, SLC47A1, LACTB, YIPF5, CPNE8, GPX4, CNN3, TPT1, FOSL2, SOD1, TRPC4AP, ESD, SYP, TSLIG3B, AP1M1, LRRC4B, CCNI, AEBP2, ZC3HAV1, CNIH2, AMN1, ATAD3A, BCAP31, CMC1, SLC38A7, PDIA4, SLIT2, VPS53, SDHB, CACNA2D3, OTUB1, KDELR1, B4GALNT4, CRTC1, NECTIN1, TASOR2, RGS2, GABARAPL2, NAP1L1, TSPAN13, CSTPP1, PCSK1N, ZNF440, ARID4B, SCYL1, CAMTA1, GPX1, RHPN2, LRP11, EGLN1, AKR1B1, CALM1, DNAJA4, TMEM222, KCNC3, RPL38, SET, NTM, PEMT, MVK, MAP3K9, PTPRD, LIMK1, B3GAT2, ERMAP, CRLF1, ZBTB20, TBL3, SSTR1, SEPTIN5, ALKBH5, CLPTM1, RUFY3, LAMTOR1, TOX3, UMAD1, ATP1B3, DPP7, C1orf21, PRKCSH, PEBP4, PIKFYVE, PCMTD2, ENAH, MT1G, SMG5, ATP5PD, ARAP1, CPLANE2, GLI4, ARHGAP44, PAQR6, BASP1, BABAM1, SPTBN1, ITGB1BP1, HS3ST2, PPDPF, UXT, HSPA8, MRPL48, SOAT1, TCEAL5, SEMA4D, INTS1, C6orf89, NACC1, STX1B, EIF3E, DPP10, ARHGEF11, TELO2, RNF157, SEZ6, GFUS, UNC45A, STMN1, GPRASP1, ARLN, RIMS3, TCP1, CCDC124, KLHDC3, TMEM263, CDK16, SOX6, PAXX, RABL6, BRF1, GPBP1, GUK1, ATP6V0A1, DOK5, HPF1, PPP1CC, PPP1R12C, SERPINH1, BRD9, INCENP, DNAJB4, HCFC1R1, PRPF39, COX5B, TNS1, CCNA2, ZNF441, CRYAB, INPP5J, LEPR, RERG, DDX51, EWSR1, TRIM32, DOHH, NINL, PKD2, UHRF2, API5, BAP1, BAD, TOM1L1, TMCC3, CHRNA4, SLC6A8, PAXBP1, RGS22, RPS7, RGCC, AUH, PRDX3, INSYN1, CHRNB3, B3GALNT1, EN1, GATD3, DLG5, HID1, EPM2AIP1, ANKRD36C, ACKR1, TMPRSS3, IMPDH1, ASPHD1, RBM26, PCM1, MGAT5B, YKT6, NDUFA6, JAG2, KANK4, PLEKHA1, PIANP, GPRASP3, HDAC9, SLC66A2, USP21, NAPA, GNG5, CHIC2, PCSK2, VAT1, FOXP4, DSTN, NTN1, SLC39A11, UFC1, KNDC1, CCDC136, UBA3, UBALD1, TMED2, INSIG1, SCAF1, BCL2L1, FGFR3, SLC4A3, RPLP0, KLC2, RAPGEF1, AGAP2, CARM1, CHRNB2, SNX18, TMEM130, LAMA5, FAIM2, LMOD3, SLC7A11, KLHL32, POLR2E, AREL1, C19orf25, ST3GAL6, CEP131, PAK3, SF3B1, DRC4, SPATS2L, NFASC, MORF4L1, CBFA2T2, DNMT1, RFTN1, COMTD1, ZFP1, DDA1, SCAMP5, RPL12, POMT1, RPL34, URM1, PNRC1, GSTO1, SPRYD3, VAT1L, EPHX2, TOMM7, ACLY, PCDH10, ANKRD52, ATP13A2, CLEC11A, GNA13, SEC11C, PPT1, ERLIN2, SFRP5, SERPING1, VPS4A, ABCF3, SYCE3, PAG1, ARGLU1, ANAPC2, PTPRJ, GGPS1, MATR3, ME1, CHRNA2, PMP2, AMER3, RAD23A, RAB11B, XIAP, EXOC3, SNRNP48, ARV1, SUCLG2, SHISA6, SNAPC5, PPP2CB, VDAC3, BCAP29, DNAJC5, SLC25A5, GRIPAP1, CLUH, TMEM255A, ATCAY, PFN1, CDIPT, BTG1, FANCL, TMEM250, WIPF1, TMEM160, C1orf159, TDRD9, SOCS4, AGAP3, PDHA1, HUWE1, WASHC5, ADGRL1, PAQR8, ETFRF1, CSDC2, HNRNPA1, PPP2R5E, HTT, LPO, EFNA5, SAMTOR, STAMBP, EPB41L1, TMEM63C, TUSC3, FSD1, GNAI3, VSTM2L, ATG4B, ZMAT1, RP9, CDR2, TPGS1, NDUFA5, SOS1, ADGRB2, SRCAP, CELF3, HERPUD1, WTAP, MAF1, ACSL3, ATP5MJ, TMEM70, ST6GALNAC6, SHARPIN, NUDT21, EIF4E, DPP6, FLNA, CDC42, MRPS6, MAF, XPO1, ZNF610, LMTK3, SNPH, STX1A, NCBP2, ACAT2, RPL10A, LGI1, POPDC1, SLC2A8, PCYT2, TRABD, H2AZ1, TUSC2, DLG2, MAP1LC3A, OXCT1, TTC9B, GRINA, PPIP5K2, CYB5R1, CSTF2T, HSPE1, RHOT2, BIN1, MAN2A2, LMF1, LYPLA2, PDZD7, STK11IP, RTN2, PPP3CA, NMT1, MAPK8IP3, CCDC137, DEAF1, PCNX2, BSG, STK25, CPTP, PPA1, TCEA2, CALM2, PACS1, NFRKB, TMEM132A, HSPA12A, PPP1R15B, KAT6A, FOXO3, TMUB1, PLP1, SEC62, FSTL5, MAST1, PLEKHA6, SOX11, ATP6V1D, H2AC6, TYMP, SMARCA4, FAM174B, CYP27A1, DAB2IP, SLC7A14, RAB14, SNCB, PODXL2, SGTA, ADCYAP1, CCT2, NPDC1, NPM2, CA2, KCNAB2, VCL, IFITM10, HPCAL1, NRBP1, GPRC5B, DUSP15, SYNGR1, FZR1, LAMP2, NYAP1, PHC2, RUNX1T1, TRPM2, FTL, KCNAB1, AMFR, ANKRD44, ANKRD35, PHF24, CES3, ARHGEF17, C19orf47, ZDHHC24, TPP1, OLR1, SIGIRR, SUCLA2, NDUFAF4, AHSA1, SYT3, DUSP16, MGA, NOVA1, PLCB4, MCRIP2, MED16, CRACR2B, TENT4B, ITPR1, THAP2, RHOJ, ACCS, TAF13, TBC1D20, PELI1, MRPL50, ACHE, CHIT1, TRIM23, DLG4, RPS27, RYBP, ZCCHC8, TPBG, GSDME, PPP2R5D, ICE1, TBC1D17, CNTLN, RBFOX2, HAGHL, ENHO, PHKG2, VAV3, PPP2R5B, PTPRN, PDZD4, PCBD1, RPS4X, RNF220, EVI2A, DDX3X, C1QBP, NKX3-1, PSPH, GRK6, PCBP1, GIT1, EEF1A2, VAMP2, CNR1, FKBP8, MARK2, SMARCA2, PRKACA, CHORDC1, GIPC1, NARS1, ADCY5, RBM3, UQCRHL, BRMS1, EBF3, AMD1, HNRNPH3, CISD1, LDHA, PRMT7, PPP2R5C, LACTB2, PICK1, APOL2, THY1, TADA3, RAB1A, MAP2, MEPCE, REX1BD, ZNF362, TDP2, PRRT2, ARPC5, SMYD5, DMTN, UIMC1, ARHGAP21, CD74, EIF4G1, BRSK1, CD200, PLA2G6, ZNF83, EYA4, DUSP1, FIGN, PAICS, CFAP36, NPRL2, G0S2, SHISA5, MRPL12, TMEM229A, MPC1, UBQLN4, CHAC1, JADE1, PIGQ, CNOT7, MAPK8IP2, FERMT1, RADX, RMC1, KANSL1, NCBP1, SMIM10L2B, MPP2, EGFL7, DYNLL2, COX6A1, GPAT4, PDHX, DNM3, ZER1, FLYWCH1, SCN1A, GLCCI1, TTC9C, HSPD1, SUCLG1, ANKRD13D, PCDH18, SLC39A6, ERO1B, VPS51, ATG2A, DOCK10, PCBP3, SH3GLB2, LGR6, TNFSF13B, OPRL1, LRFN4, CMC2, MT1H, GPRC5A, ABCA2, BTF3, NOP10, ELAPOR2, PTPA, SEMA3F, HSPA4, KCTD17, UNC50, TPI1, PLXDC2, TBC1D10B, REEP2, COXFA4, RAB37, DEDD2, MRPL33, CBLN1, SRGAP3, NAT14, UBE2O, RNF208, NHLRC2, ASB13, MECR, RASGRP2, TESK1, ISCU, RND2, TMEM145, PITX3, IRF2BP2, JPH4, NF2, GRSF1, USP30, PTPRU, TMEM234, MID2, KCNT1, MDGA1, PHYHIP, PRPSAP1, MAP3K10, TMEFF2, CPNE5, GYS1, PLIN1, C1GALT1C1, BEND4, GRIA3, ATP6V1G1, LIN7A, NFE2L2, GATD1, DENND6B, RAB11FIP4, AGPAT3, KCNQ2, PPCDC, SLC6A3, CTDNEP1, CGGBP1, EIF5, ACBD4, IFNGR2, JOSD1, SEPTIN3, CYBC1, ROGDI, SEPTIN8, ASRGL1, ZNF331, BRI3BP, CIRBP, KCNIP3, MARK4, EFHD2, TMEM109, KLHL29, ATG3, MAPK3, DERL3, NUPR1, ASAH1, SLC12A7, LDHD, KLHL26, CCDC69, ARHGAP5, SYNPO, RAP2A, DNAJC17, SPG21, INPP5F, PYGB, ZNF507, CDC34, TRAPPC9, PPID, ZYX, CCDC32, ARFRP1, KLHL24, GBE1, HSPA5, CAMK2B, ERCC5, CERS4, KEAP1, CLK1, WDR24, PCSK7, CLDND1, RAB24, CLIP2, SLBP, SGK1, RIMS4, NFIL3, UXS1, FRMD4B, FAM107B, ABR, SULT2B1, PPP1CB, MARCHF6, COMMD4, AP2M1, ESF1, AP1S2, FXR2, SELENOK, GLRX3, GRIK5, PTPRG, SDCBP, NOXA1, PER2, RBP4, PPP1R9B, ERI3, AURKC, MIB2, GPR26, APH1A, CEP170B, TMBIM1, DCC, TMEM126A, FGF14, CDH13, SYT5, LMO4, ZNF782, TSPYL1, ANXA6, AMER2, FAM8A1, WNT5A, HECA, PPP1R11, TOGARAM1, ASPDH, CXCR4, PWWP3A, POLD3, TMEM179, TSC22D4, C17orf67, STARD3, SKIDA1, PKD1, EEF2, CLSTN3, HECTD1, VPS37D, GDPD5, PLAUR, NFS1, C8orf82, RIPK2, ARL6IP1, RAB35, PIP5K1C, NAGLU, PAM, HSP90B1, CCT5, TMEM129, UTP25, RRP12, PRR18, LRRC14, PABPC4, RAB40C, NABP1, LENG8, CTXN1, WDTC1, ADM, ETS2, HPRT1, DIPK1B, FPGS, NDUFC1, NOPCHAP1, FBXO32, FXR1, LY6E, WDR13, MTSS2, TMEM120B, TPPP, SLX9, SEC61A2, GTF2E2, GIGYF2, KCTD2, EEF1B2, HNRNPA2B1, KLHL12, AP2S1, ATP6V1A, MLH3, PRMT8, CAP2, OTUD1, REEP5, ATP5F1D, TMTC4, SHISA4, IGF1R, SLITRK5, THOP1, YIF1A, ANAPC1, KCNJ9, SFXN3, HSP90AA1, IKZF5, CHMP6, PPP5C, SART1, SFXN5, EIF4A3, GNAL, OSBPL5, C3orf18, DAGLA, CREM, FAM110C, DPH5, ZBTB1, ENTPD6, ATP6V1C1, ATXN7L3, LRCH4, PTP4A2, GPN1, ARMCX3, ZDHHC8, ZBED11, CPLX1, GNAS, ASTN2, EIF1, HR, THBD, EPN1, PHB2, TSPOAP1, SHQ1, RANBP2, RTN1, PEX16, RPL35A, CTBP1, SDF2, SRRM2, CELSR3, HMG20B, EIF5A, ALOX5AP, PCNP, HGS, SLCO1A2, SURF6, GSG1L, SRRM3, UQCC6, COXFA4L2, ANXA2, RANBP6, PRPF19, SMG6, HLA-DRB1, PRDX6, MTMR4, AP1B1, LMTK1, H4C3, TAOK3, DLK1, RPTOR, CPNE7, UBB, MAN1B1, SMIM29, SF3B5, LRRC69, TIMM17B, DCLK1, DDIT3, UGT8, NFATC4, CAND1, S100A4, JOSD2, ATF3, PTGES2, ATP1B2, CDC5L, CISD2, PYGO1, LRRC58, SMPX, UQCRB, STK11, RHBDD2, ATP5MC2, INA, PHF10, QRICH2, BCLAF1, FKBP4, TTYH1, PGRMC1, SPRY1, TTLL12, RGS10, COL4A2, PRIMA1, IGFBP6, GJB1, MTX2, TIMM13, FAM13B, CLASP2, MAT2B, CPVL, REEP6, TEF, DPF1, LINGO1, TCF25, CLCN4, TOP1, IFT52, IPO13, FAM43A, INTS8, CALN1, SIAH2, MRPL46, RMND5A, YBX1, TWF1, SMIM10L2A, DTX3, MGAT5, TMEM59L, PDCD4, CSNK1G2, IAH1, CCDC24, CIZ1, CHIC1, TMED3, CCDC92, SERP1, ATP5F1B, TESMIN, RAPH1, TCEAL9, HNRNPDL, PSMD3, PTGDS, RFNG, DBNL, TXNL1, CYB5A, COX7C, SNRNP70, DNAJC24, ANO8, YWHAH, MRTFA, ZBTB11, CAMK2N2, RPL37, AP2A1, DNAJB9, SAMD4B, CPOX, CASKIN1, ZHX1, CD58, KIF5B, RNF182, H2BC12, PM20D2, KCNN3, METTL22, ADD3, IER5, DYNLT1, PDE5A, ACD, CHAC2, GNAQ, CPSF4, TRMT61B, ARL8B, CDH2, TMEM101, CCT8, CORO2A, S100A6, LIMD2, SH3BP5L, PPP2R2C, MYO15A, COX7A2, NOC3L, DMPK, SH2B1, FSTL3, SLC10A4, FHL1
Column: Table_3.XLSX-padj_0_05_RPKMcontrol_1-ensemblID
Caption: genes were more highly expressed and 565 genes were expressed at a lower level (**Supplementary Table 3**)  Click here for additional data file

Paper: PMC8632647 (part 2 of 5)
